Paper: PMC8091031 (part 2 of 2)
Gene lists read by software from the paper's tables and supplementary files (Rummagene). Names were converted to human gene symbols, whatever the organism studied; row order is not kept.

Column: mmc4.xlsx-Significant_Severity-Assay
Genes (202): SH2D1A, VIM, AHCY, KYAT1, RNF41, MAPK9, TMSB10, AREG, EPO, DKK4, CRLF1, AMFR, DFFA, PDCD5, PRKAB1, COMT, DPY30, TNFSF11, NBN, EREG, REG4, PPP3R1, ANXA5, ENO1, CLTA, SPINK4, EGLN1, HARS1, CTSV, PAG1, S100A12, FGF23, HEXIM1, CDON, IGFBP1, LRRC25, MGMT, RRM2B, NUDT2, NINJ1, CEACAM5, HGS, HBEGF, ATOX1, HMOX2, INPP1, NFKBIE, CCL26, MSRA, FABP9, IL3RA, SLC16A1, PARP1, HDGF, CAMKK1, CLEC4C, SERPINB8, SERPINB9, AIF1, NCF2, TCL1B, FGF19, NPM1, OGFR, CHIT1, ELOA, PTS, GFER, FUS, NPTX1, FOSB, GLRX, ACAA1, SUGT1, PSIP1, MNDA, FADD, SOD2, FABP5, HCLS1, EIF4EBP1, SCRN1, SFTPA1, ITGAM, APBB1IP, IL17A, NT5C3A, MAGED1, TNFSF10, MMP9, TNFRSF8, DCTN2, ZBTB17, PQBP1, NRCAM, HNRNPK, VAMP5, IL1B, TXNRD1, IL16, APEX1, SIRT2, CAPG, ILKAP, HTRA2, CRADD, LSP1, ITGB1, CEP43, IL1RN, TFRC, SERPINA12, CDC37, METAP2, PEAR1, MERTK, CA4, FKBP4, RWDD1, RP2, SERPINB1, DCTPP1, AGR2, NUDT5, CIAPIN1, MSLN, SERPINE1, LTA, FIS1, WIF1, MIF, CASP1, BID, TRIAP1, JUN, VAT1, VPS37A, RAD23B, SFTPA2, PEBP1, GBP2, PRKCQ, CD70, DBI, SDC4, KRT18, BAX, APLP1, STK11, HMOX1, F3, CEACAM3, PPP1R2, MMP1, RASSF2, AGER, IFNL1, FOXO3, LACTB2, LPCAT2, S100P, GPKOW, ERBB4, GALNT3, MAD1L1, BAG6, HSPA1A, PLIN3, SERPINB6, PLIN1, RCOR1, RUVBL1, FGF2, CSTB, GRPEL1, BAG3, WWP2, CA3, PXN, PRSS8, SF3B4, GP2, AKR1B1, PRDX5, POLR2F, MPHOSPH8, KLK11, CLEC4G, ABHD14B, CASP8, ANXA3, NMNAT1, DSG2, LEPR, KRT19, S100A11, ENTPD2, ENTPD6, SCP2, NUB1, MMP8, CC2D1A

Column: mmc4.xlsx-Significant_Interaction_2-Assay
Genes (903): THBS2, IL17RA, IGF2R, VASN, GGH, CCL3, ANGPTL1, MSR1, CLC, PREB, SUSD2, PTPRF, DRG2, F11R, GCG, LAT2, TGFBR3, SMAD1, CPB1, TST, KIR3DL1, ADA2, LAG3, CCN4, GDF15, BIN2, CTRB1, TINAGL1, CHL1, FXN, GOPC, IRAK1, REG3A, CXCL16, NFASC, KLRB1, HNMT, PROK1, DOK2, C2CD2L, TACSTD2, CDH2, PLAU, ICA1, TFPI, IL18, CDH15, CXCL8, CNTN2, NECTIN2, CSF2RA, PI3, CCL19, FGF23, CALCOCO1, BTN2A1, PCDH1, TNFRSF10C, RRM2, CTSO, L1CAM, CDC27, CD99L2, CXCL10, MB, CXCL17, GZMA, SNCG, RAB37, GUSB, VPS37A, CES1, SPINT2, CXCL1, ARSB, NOMO1, CNTN1, RBP2, TNFRSF19, IKBKG, DPP4, FURIN, STAT5B, GZMB, CHRDL2, IL17C, JAM2, TBCB, TACC3, TBC1D23, RHOC, GALNT2, CD177, ACP5, ITGB1BP2, PADI2, DECR1, CD93, FCRL6, RNASET2, STC1, SCG2, WASF1, ALDH1A1, TNFRSF13B, ESM1, NCR1, FCER2, YTHDF3, GNLY, TNFRSF21, GBP2, MFGE8, TIMP1, CCL13, ISM1, EDAR, TGFBR2, IFNGR1, PLA2G1B, EPS8L2, IL10RA, CXCL3, TNFRSF12A, ST6GAL1, IGFBP4, METAP1D, ICAM5, TNFRSF11A, EGFR, MMP13, LILRB1, AREG, TGFA, GCNT1, TCN2, TIMP4, PDCD1, B4GAT1, IL33R, CTSH, NCK2, FLT4, ST3GAL1, TNFRSF1B, ADAMTS13, SLC39A14, SERPINB8, SEMA3F, STX8, MZB1, HGF, PTPRN2, ESAM, CASP2, KDR, GALNT10, PPP1R9B, RARRES2, LEP, HSPB1, OSCAR, OLR1, TPP1, IGFBP1, TFPI2, CDH3, SUGT1, GYS1, SNX9, PPY, RTN4R, PODXL, EGF, STX16, CD8A, RET, GH1, LILRA5, CLEC14A, NOTCH3, MEPE, COX5B, SDC1, DPP10, CD69, TNC, SCARA5, ZBTB16, SMAD5, GFAP, TARBP2, SPP1, IGSF3, LIF, CHMP1A, XG, BST2, PTPN1, FOLR3, CTSS, APOH, FAS, JCHAIN, CD300E, CSF1, GAS6, IL1R2, SIGLEC7, SNAP29, SCGB3A2, CXCL14, LTA4H, PLAUR, AMN, BAX, MAD1L1, SULT1A1, COL1A1, SIRPB1, VWA1, MZT1, TNF, TDRKH, FAM3B, FLI1, TNFSF13, TNFRSF4, EFNA1, IL6, F7, CCL14, SEMA4C, EFEMP1, UMOD, GFRA2, CD2AP, ARSA, PTGDS, CRTAM, CA11, DLL1, TNFRSF10A, CCL28, AZU1, CPXM1, LRPAP1, CCL18, CD207, OPTC, IL7, FGF21, CPM, TNNI3, PAEP, IPCEF1, MESD, NUB1, MOG, AKR1B1, CDKN1A, CERT1, INHBC, PDP1, GSTA1, RCOR1, ADH4, FLRT2, EZR, ANXA10, DAPP1, APOM, PRTFDC1, HAVCR1, TXLNA, LEFTY2, MAP2K6, NTRK3, CRTAC1, IFNLR1, BCL2L11, CTSD, CXADR, ITGA11, DAG1, PFKFB2, SCARF2, GSTA3, FYB1, FCRL1, SMOC1, TNFRSF13C, NOS3, CDHR2, PLAT, CCL16, CCL23, SRP14, RGMB, PGF, PNLIPRP2, CD28, CLEC1B, SFRP1, PTN, BPIFB1, SULT2A1, CCN5, TEK, CCL8, CD14, C2, SCGB1A1, CNTNAP2, TRAF2, MET, SIGLEC5, TNFSF14, PILRB, FETUB, MED18, IL15, SCLY, CD40, PECAM1, APP, CDH6, IDUA, CA12, OXT, RETN, HYAL1, PRKRA, LGALS9, SPON2, PGLYRP1, CD99, CA6, TIMD4, NOS1, MMP12, SRC, LILRB2, ADGRG1, CLEC4A, LTBP3, ACVRL1, EPO, CEP20, CD300LF, CCL27, LGALS1, MCFD2, SRPK2, LGALS3, SPINT1, THPO, CEACAM8, TFF2, LAT, CD4, ANGPTL7, FCGR2A, ACTA2, CALB2, CNPY4, CCL22, NRTN, FCGR2B, REN, STK4, HSPG2, MATN3, ENPP5, BAIAP2, NT5E, PCDH17, RSPO3, VEGFA, CXCL6, IL15RA, LRIG1, IGSF8, CD160, SPINK6, TNFSF13B, FMNL1, ADGRB3, GPNMB, IL7R, BCAM, PRTG, IFNGR2, TMPRSS15, NTF3, ASAH2, LY96, TRIM5, ADAMTS15, IL19, RARRES1, ATOX1, MSTN, SLITRK2, IL1R1, TBCC, CEACAM21, NDUFS6, LPO, HARS1, NCAM1, CPA1, SORD, FGF5, HAVCR2, ENG, CNST, MMP7, DSC2, THBD, BCR, LAIR2, THOP1, PVR, FOXO1, PRTN3, LGMN, NADK, TNFRSF11B, SFTPA1, IL18R1, LGALS4, TNFRSF10B, SCGN, TSHB, VSTM1, FCGR3B, PRELP, MARCO, AGRN, ULBP2, SLAMF8, TIA1, ANXA11, DAB2, SEMA7A, LAYN, CRIP2, PON2, CDH1, STX4, ACE2, SSC4D, TNFRSF9, SKAP2, IGFBPL1, CPVL, NELL1, MASP1, GRAP2, CDKN2D, RBP5, BANK1, BGN, DNER, HSPB6, LPL, LRP1, AXIN1, WFDC2, PMVK, CST5, SFTPD, CTF1, XCL1, IL24, BSG, CCL7, FGFR2, CLEC4D, CCN1, LBP, HLA-E, MMP10, CD74, PNPT1, CRHBP, SIRPA, CXCL11, IL5RA, LYN, F2R, CALB1, SCARB2, SELP, ENTPD5, CD59, CASP3, GPC1, IGFBP7, TBL1X, PODXL2, IL32, DDR1, LTBR, MAP4K5, ADAM22, MPI, NECTIN4, THY1, MITD1, GRN, FES, IFNG, ROBO1, OSM, ASGR1, FAM3C, IQGAP2, PTX3, ANGPTL4, TIE1, IDI2, OMD, SNAP23, WWP2, PLXNB3, TP53, SELE, MLN, ITIH3, LILRB4, DKK3, FABP2, PDGFC, DKKL1, MAP3K5, PLA2G4A, NBL1, PRDX1, SPON1, PPIB, PRL, SLAMF7, PSRC1, CXCL9, NID1, TGFBI, EBAG9, PLA2G15, CCL17, FOLR1, AMY2B, BTN3A2, CCL15, CDSN, CLSTN2, CLIP2, EGFL7, TFF1, OGN, TANK, YES1, DRAXIN, SPINK1, GPR37, CCL25, CGA, QPCT, COLEC12, LTBP2, CD79B, ACP6, CD48, TMPRSS5, NRP2, CST3, PTPN6, BIRC2, MDK, COL4A1, CHRDL1, LAIR1, DKK1, NEFL, PIGR, SORT1, TPSAB1, KLK14, FRZB, VWC2, WARS1, CLEC11A, REG1B, ICAM2, MUC13, SIGLEC15, ADAM8, CCL2, ADGRE2, B4GALT1, DNAJA2, ADM, TNFRSF6B, TNFSF12, F3, BMP6, SIGLEC9, IGF1R, CDCP1, FCRL5, ITGB5, ABL1, VEGFD, CST6, TREML2, UXS1, EPHA2, MYOC, CD302, CANT1, IL6ST, GOLM2, VWF, IL12B, CCN3, FUCA1, NRP1, EIF4G1, VASH1, PLA2G7, GFRA1, FCRL2, FLT3LG, GDF2, F9, VCAN, KLK1, ALPP, CTRC, CRNN, ACAN, FBP1, FKBP7, ATP5PO, C1QTNF1, LAMA4, CLPS, CRELD2, VSIG4, COMP, CORO1A, FKBP5, SIAE, MANSC1, BRK1, DCN, PTH1R, MPIG6B, STXBP3, IL18BP, PHOSPHO1, ATP6AP2, MGLL, FABP4, VAMP5, INPPL1, CELA3A, RTBDN, DPEP2, MANF, NELL2, DDC, DBNL, SLC27A4, CREG1, CTSB, DSG3, CTSL, CA14, CLEC1A, ANGPTL3, TIMP3, PRCP, CEACAM1, CFC1, FCAR, FST, USP8, CD209, CALCA, CCDC80, VPS53, CLMP, TJAP1, VMO1, TNFSF11, FOLR2, AKT3, GP6, LGALS8, GLB1, IL2RA, AMBP, DPEP1, SSC5D, SOST, ARHGEF12, PRDX3, DPT, ARTN, BACH1, IL1RN, CES2, IL17D, PLXNA4, NPPC, LHPP, CKAP4, NPY, ART3, HYOU1, AMY2A, COL6A3, RSPO1, LRP11, CPE, REG1A, ATXN10, GUCA2A, TXNDC5, CRACR2A, PRSS2, TNFRSF1A, HS3ST3B1, SCAMP3, IL36R, SMOC2, TNFRSF14, SETMAR, FLT1, GP1BA, PPP1R12A, EDIL3, NOTCH1, KIFBP, CD55, CDNF, FGFBP1, CGREF1, CRIPTO, NFATC1, TREM2, LBR, CEP85, PCSK9, HPCAL1, VSIR, TGFB1, DNMBP, DCTN1, ENPP7, SEMA4D, GGT5, CCL4, AMIGO2, TYMP, ERP44, SCARF1, PLXNB2, ITGB6, CD274, P4HB, MVK, VNN2, CLEC7A, GPC5, FGR, MAVS, ATP5IF1, NPPB, CLEC6A, C1QA, CTSF, STX6, DPP7, USO1, KLK8, RGMA, CA13, ICAM4, SAMD9L, LDLR, TCL1A, EDA2R, IL12RB1, RELT, EPHB4, CXCL12, ICAM1, RNASE3, PIK3IP1, CTSC, ANGPTL2, TBC1D5, NUCB2, ANXA5, SORCS2, PAM, IGFBP3, EFNA4, TSPAN1, CD83, NID2, PRKAR1A, DCBLD2, XPNPEP2, CBLIF, SLITRK6, PVALB, CD38, FCRLB, MMP3, CLEC5A, PDLIM7, CD163, HS6ST1, MILR1, CLPP, AGER, CHI3L1, FASLG, SIGLEC1, DCXR, ENAH, PILRA, ERBIN, NPDC1, RIGI, CD164, CST7, CD300LG, IL10RB, CPA2, CCL20, PLA2G2A, LY6D, AXL, OBP2B, CD27, SLAMF6, OSMR, SELPLG, PAPPA, IRAK4, COL18A1, KITLG, DCTPP1, AGRP, SERPINA9, DIABLO, CCL21, PON3, CD40LG, ENPP2, ANG, IL4R, VCAM1, GGT1, RBKS, ARHGAP25, CD244, KIT, SPRY2, CD300C, PDGFRA, LCN2, IL13RA1, CA9, ANGPT2, CD6, SIGLEC10, DLK1, ACY1, MATN2, PLA2G10, CBLN4, NUDC, MME, CRKL, KAZALD1, IGFBP2, KLRD1, TXNDC15, CXCL13, IRAG2, KYNU, FXYD5, CD46, SH2B3, CXCL5, CTSZ, FSTL3

Column: mmc4.xlsx-Significant_Timepoint_2-Assay
Genes (229): CD5, CASP1, CA5A, LTA, CD276, PLIN1, SCP2, LAMP2, CCS, ENTPD6, HMOX2, MEGF10, CRLF1, FCN2, FABP1, S100A12, ANXA3, SESTD1, CCL11, EIF4EBP1, PCOLCE, PSMD9, MFAP5, EREG, FEN1, CRIM1, CLUL1, PADI4, MMP1, NCS1, CCL26, IL17F, GALNT7, CARHSP1, WIF1, ADGRG2, TXNRD1, DUSP3, TBC1D17, JUN, ADA, EPHA1, LILRB5, TLR3, NCLN, AHSP, IL1RAP, MDGA1, KRT19, KLK10, TP53INP1, MCAM, CD34, LXN, GAL, CRH, SCARB1, AFP, EPCAM, PDCD5, S100P, CASP10, PPCDC, LYPD3, PDGFA, TAFA5, CD84, SKAP1, CCN2, AOC3, LAMP3, MYO9B, NME3, LRRN1, TNFRSF8, IL1B, IMPA1, NCAM2, CR2, NTRK2, IL11, EPHB6, CA1, SPINK5, KEL, SERPINE1, KLK4, AIF1, HCLS1, PDGFB, CD22, PM20D1, BMP4, MEP1B, ERBB3, APLP1, ITGA5, SPOCK1, CNTN3, MSLN, FOSB, OGFR, BAG3, TPMT, SMPDL3A, NAMPT, S100A4, CCL24, HMBS, CD1C, ICAM3, BST1, CDON, CD63, CNTN4, CDH5, PSME1, PAMR1, ERBB2, VEGFC, DKK4, UBAC1, ITGB2, SDC4, CD58, ADAM15, HAO1, PTPRM, ITGB1BP1, FAP, GFRA3, FLT3, KYAT1, LAP3, CNTN5, CD33, ANXA4, DNPH1, PAK4, CPPED1, KIR2DL3, CEACAM5, NPTXR, SIT1, RILP, MNDA, CCL5, CSTB, PKLR, OMG, CHGB, NAAA, CNDP1, AGXT, FUT8, AGR3, IFNL1, SCG3, HSD11B1, VAT1, BOC, FABP9, SHMT1, TMSB10, AK1, ENO2, IDS, CD200R1, ICOSLG, PEBP1, TYRO3, TNXB, FGF19, ROR1, LIFR, PDGFRB, DDAH1, HBEGF, SIGLEC6, C4BPB, DCTN2, TRIM21, PRSS8, IL17RB, PSG1, ANGPT1, FABP6, GRK5, GPA33, AGR2, SERPINA12, ERBB4, HBQ1, CTSV, SPARC, PQBP1, IL17A, RRM2B, EGLN1, TGM2, KLK13, STC2, NCF2, ITGB7, PSMG3, ITGA6, CD109, BLVRB, PSME2, ATG4A, TNR, BCAN, MGMT, CAPG, PTPRS, TNFSF10, THBS4, CLEC10A, CA2, CSF3, PLTP, ROBO2, SLAMF1, MIA, GLOD4, ITGAV, DNAJB8, BAMBI, GZMH

Column: mmc4.xlsx-Significant_Acuity_max-Assay
Genes (286): S100A12, PSIP1, NTRK2, KYAT1, HMOX1, MMP8, LILRA2, PRKCQ, HBEGF, DTX3, PDCD6, CDON, ENTPD6, APBB1IP, RUVBL1, GLRX, PPP3R1, TMSB10, CTSV, TRIAP1, CNPY2, MAPK9, PQBP1, PSME2, CR2, CIAPIN1, IL16, SCRN1, RILP, NPM1, CD276, HTRA2, CRADD, PARK7, SERPINE1, SHMT1, HNRNPK, SLC16A1, IL17A, ELOA, MAGED1, CRISP2, RRM2B, NUDT2, CD200, IL33, PIK3AP1, LY9, DCTN2, HDGF, MSMB, S100P, TFF3, MERTK, FMR1, WFIKKN1, LEPR, CHAC2, CSTB, ITGB7, S100A11, PAMR1, TRIM21, PPCDC, CRIM1, LRRC25, GNE, PBLD, AGR2, S100A4, ERBB3, EIF4B, SEPTIN9, CEACAM5, PLXDC1, LPCAT2, CX3CL1, HCLS1, LTA, SOD1, AHCY, AGXT, MSRA, SMPD1, FKBP4, CHGB, VTCN1, ITGB1BP1, PARP1, AMFR, EPHX2, SERPINB1, INPP1, EGLN1, BAG3, ITGAM, IMPA1, CEACAM3, ACTN4, MUC16, RABGAP1L, SH2D1A, SF3B4, CC2D1A, ADAM23, REG4, DDAH1, DBI, MMP9, GPA33, NDRG1, PRDX5, IFNL1, STK11, PRSS8, NCAM2, SFTPA2, NAMPT, SEZ6L2, DNAJB1, BID, HMOX2, GP2, BAG6, FHIT, ADAMTS16, QDPR, PDCD5, HEXIM1, RAD23B, TNFSF10, DKK4, PADI4, FGF2, MEGF9, GALNT3, MIF, ATF2, CASP10, APRT, ALCAM, POLR2F, NSFL1C, NT5C3A, ENO2, PLPBP, ANPEP, ENTPD2, HSPA1A, SERPINB6, ROR1, SOD2, FUS, ACAA1, MAEA, CD34, CAPG, LACTB2, FABP1, GRPEL1, DPY30, CA4, SDC4, GLO1, SPINK4, AKT1S1, LSP1, FADD, EREG, MGMT, MPHOSPH8, GLOD4, RASSF2, BCAN, LAMP2, METAP2, STAMBP, SKAP1, CCT5, ADCYAP1R1, MMP1, CLEC4G, LIFR, APLP1, CEBPB, PLIN3, KRT19, JUN, BAMBI, WIF1, IL11, ABHD14B, ANKRD54, SUMF2, DFFA, BLMH, CSF3, LAMP3, ITGB2, ANXA4, STC2, FABP5, EIF4EBP1, CA5A, PXN, ZBTB17, VTA1, RWDD1, CASP1, PEBP1, ILKAP, TFRC, CD70, ARHGAP1, COMT, PSMG3, PLIN1, CLTA, ANXA3, GPKOW, PROC, SIRT2, PAG1, AIFM1, VAT1, AIF1, SPARCL1, S100A16, CRLF1, FOSB, C4BPB, GZMH, MNDA, PSME1, OGFR, NPTN, PSMD9, BMP4, TNFRSF8, TXNRD1, PRKAB1, FOXO3, DARS1, CAMKK1, NBN, SERPINB9, KRT18, CLEC4C, HAGH, NMNAT1, PCOLCE, APEX1, VIM, CASP8, SPOCK1, CD1C, PTS, CRH, NFKBIE, ENO1, STIP1, HGS, CA3, RAB6A, ADA, FIS1, CPPED1, LAP3, SERPINA11, RNF41, DSG4, NCF2, PTPRS, CD63, RP2, FEN1, GFER, NUDT5, CDC37, IL3RA, PPP1R2, MSLN, CCN2, IL1B, CEP43, NCLN

Column: mmc5.xlsx-4B-Upstream_analysis-Supplemental_Table_4B_Ingenuity_Pathway_Analysis_Qiagen_of_all_Olink_severity-associated_proteins_with_upstream_analysis
Caption: necrosis factor (TNF) signaling, and in tissue remodeling, including KRAS signaling and epithelial-to-mesenchymal transitions (**Table S4**)  Table S4. Ingenuity Pathway Analysis of severity-associated proteins in Olink assay, related to Figures 2, 6, and S5 (A) Ingenuity Pathway Analysis (QIAGEN) of all Olink severity-associated proteins. (B) Ingenuity Pathway Analysis (QIAGEN) of all Olink severity-associated proteins with upstream analysis
Genes (267): NRAS, GNAI3, HNRNPAB, MAP2K6, PGF, ERFE, TNFRSF12A, MRTFA, HNF1B, CEBPB, PRMT5, JUN, SELP, HGF, TCL1A, TRAF6, CYP27B1, KDM3A, LPL, KRAS, GZMA, F2, ERG, ADAMTS12, RABGEF1, PTK2, PLA2G4A, IL10, C3, TNF, CLDN7, RASSF1, FAM3B, KDM6A, RNASE2, BUD23, ST6GAL1, HOXA13, C5, ACTN4, INSR, PEBP1, TEAD1, EPAS1, RXRB, MEOX2, DYSF, RXRA, SMARCA2, PHF21A, ADAM12, VCAN, FOLR1, GNA15, GH1, NFKBIZ, TBX5, IL1A, FOS, PTH1R, LIPE, CALCA, TEAD2, LIPG, INSIG1, IL36R, BEX2, MYCN, GPR32, STAT3, COL17A1, STK40, ABCB4, TEAD4, PROS1, MED13, TF, TRADD, PLAGL1, TREM1, CRADD, HNRNPK, NFIX, COLQ, IL11, ADAMTS13, LRPAP1, IL6, DDX5, AVP, SPHK1, ERBB4, CTSG, ACE2, PRKAB2, APP, TRIM24, PPRC1, IFNAR1, IL11RA, EGF, HNF1A, TMEM9B, TLR7, VGLL3, FPR2, KLF2, OSMR, ABL2, TNFSF12, SRF, SNCA, NFAT5, MYRF, LPAR2, HSPG2, TNFRSF10B, CDKN2A, TERF2IP, PDGFB, MRTFB, ACLY, RARA, MMP14, OSM, CD38, PIAS1, IL17A, MAP3K1, ATG7, ELF3, TAF7L, HSPB8, TGM2, BIRC2, GNA14, ACVRL1, MYOC, TGFB1, LEP, HAS2, RPL19, SH2B1, NKX3-1, LCN2, AQP1, P2RX7, PKD1, TNFRSF11B, CBX5, TP73, HNF4A, BMX, NEK6, SP1, IL6R, ERBB2, BTNL2, INHBB, TEAD3, ZNF300, IRAK4, NGF, FBXO32, RETNLB, GLI1, C1QA, TNFRSF1B, HMOX1, MAPK11, CYP7A1, PTGER4, CEBPA, RNASE1, IFNG, SMARCA4, PRKAA2, ATF4, DEPTOR, NLRP3, HIC1, MGP, PPIF, IL4, HEY2, RET, IL17RA, ZNF106, MAP2K1, PIN1, SERPINB3, AR, AFAP1L2, BMP2, PCSK9, TP63, CHIA, PTGS2, NOS2, KIT, SERPINE1, PPARG, CSF3, GATA4, LGR5, PNPT1, TP53, MOGAT1, FAS, NPC1, TCF4, PRKAA1, FGF2, NUPR1, SP3, MMP8, STAT6, STAT5A, DDIT3, FASN, RNF31, VIP, CRIP2, EGFR, ARHGAP31, DGKH, NSUN6, IFNLR1, COMMD3-BMI1, RELB, ATF6, MMP7, PPARGC1A, TLR3, S100A6, NKX2-3, PLCE1, IRF4, SCAP, NPPC, YAP1, IL1B, PDX1, LDLR, CTNNB1, PPARA, RETN, AGT, BSCL2, SMPD1, UXT, PPARD, NR1H4, IGF1, CREBBP, APC, PTEN, IL17D, TGFB3, USF1, IL13, LGALS8, HRH3, AHR, SUMO3, IHH, CAT

Column: mmc3.xlsx-2B_Olink_proteins-Unnamed_2
Caption: See also Figures S1–S3 and S5 and Tables S1 and **S2**  Table S2. List of proteins assayed using the Olink proteomics platform, related to Figures 1, 2, 3, 6, S1–S5, and S7 (A) All Olink proteins assayed. (B) Alphabetical list of proteins included in Olink platform. (C) Protein expression matrix for Olink analysis given as sample ID versus protein levels in normalized protein expression values (NPX)
Genes (1462): FLT4, IDI2, ISLR2, PDCD1, PRSS2, NPM1, OSCAR, TCN2, KIR3DL1, GGH, PRDX5, PROC, CDC37, VEGFA, TSPAN1, IL4, CPA1, NOTCH1, DDC, CCL25, KIT, IL7, ACTA2, CEACAM8, TNNI3, ECE1, GOPC, VAMP5, LRP1, FGFR2, MANSC1, CCN4, CD200, FKBP4, AMBN, IQGAP2, OPTC, TNFRSF10C, ITGB7, COL6A3, CSTB, CA12, SRC, DPT, PRCP, CLMP, PDGFRB, CAMKK1, CD33, SPINT2, ADAM15, PDGFB, PTGDS, GNE, LSM1, ITGB5, PTS, CRNN, CALCA, COL18A1, DKK1, DSG4, IDUA, ODAM, HYAL1, IL13RA1, REG1A, LRRC25, CALB1, ANGPT1, MPI, GSAP, CDON, PSPN, GRAP2, TPPP3, FABP1, STK4, LRPAP1, MTPN, TNFRSF10B, LAMA4, GGA1, PSME1, CTSD, PSME2, HMOX1, DBNL, ENO2, ADAMTS13, CPE, FLI1, LGALS8, DSG3, ANXA11, FGF21, PAMR1, PLXNB3, FGR, LYPD8, HAVCR1, SLC39A5, CKAP4, EPHB6, SLIT2, CDHR1, CNTNAP2, MARCO, FRZB, CCL26, HSPG2, PIK3AP1, PPP1R12A, CHAC2, JUN, RASA1, BIRC2, CLIP2, LBR, SPP1, FABP2, AGRP, TPP1, APOM, FKBP1B, SLAMF1, DBI, SDC1, TSLP, VSTM1, SLAMF8, CDSN, ANGPTL3, TBC1D17, SNX9, SOD1, CCL13, SMAD5, UBAC1, PDGFA, IL5, GNLY, TLR3, CD274, BLMH, FOLR2, FADD, ANXA3, GLT8D2, TPMT, MCFD2, TXLNA, SPRY2, CD300C, GPKOW, SLITRK6, SORCS2, IL6, CANT1, TNFRSF21, LHB, AMBP, TBL1X, METAP2, CLEC7A, TP53, CCN5, SF3B4, NTRK3, CCL23, OSM, TNR, MFAP3, TFPI, HSP90B1, FCGR2A, ERBB4, MSLN, LY9, CTSS, NRP1, BST2, PI3, CDH1, CDHR2, MAP4K5, IL10, FYB1, SPINT1, KLK11, CTSB, SUGT1, IL32, PLAU, ACP5, CD63, SIAE, VWA1, DKKL1, EDAR, EFNA1, EGF, TANK, PNLIPRP2, MPO, TNFRSF4, INPPL1, PTPN6, VPS37A, SEMA7A, HS6ST1, RNASE3, CDHR5, BOC, DAPP1, IL18, GPR37, KDR, BCAM, CD109, TNF, RGMB, F7, RABEPK, NINJ1, IL22RA1, ADA2, COPE, PDGFRA, NPTXR, SESTD1, FXYD5, SH2D1A, FLRT2, XG, EIF5A, HGS, MSRA, TMPRSS5, IL4R, KLK10, NTF3, CASP2, BIN2, SKAP1, LEPR, CASP10, FABP4, DCTN6, TNFRSF8, MEGF10, SCARB1, CD38, IL17A, TEK, HCLS1, PPP1R2, CLEC1B, EPHA2, GYS1, LYAR, LAIR2, GLOD4, OBP2B, CCL3, ACOX1, LACTB2, VWC2, RARRES1, RWDD1, USP8, BANK1, NFATC3, PSG1, MNDA, SH2B3, CDCP1, MMP9, HEXIM1, MSR1, LPO, FLT3, EGLN1, MDGA1, IGSF3, MATN3, IL10RA, SCG3, EFEMP1, TIMP4, ERBB2, DIABLO, TNFAIP8, APBB1IP, MAX, VEGFD, PON2, SLAMF7, NPPB, ROR1, CD46, FLT3LG, ANXA10, SHMT1, CA14, COL1A1, FAM3B, ACTN4, ANGPT2, PPIB, LY6D, DCBLD2, NOTCH3, IFNL1, WASF3, MED18, LTA4H, UXS1, SCARB2, TFF2, CEACAM5, CST6, IRAK1, AOC3, MEGF9, CXCL14, SEZ6L2, CD69, DTX3, SPOCK1, USO1, C2, CNPY4, SORT1, MAEA, STC1, MAPK9, ANGPTL2, ENTPD5, TNFRSF9, CD40, REG1B, CD22, GLO1, TNFRSF12A, CCDC80, PTN, ADAM23, IKBKG, NCF2, IKZF2, INHBC, EGFL7, PLXNB2, MIA, AGXT, ANGPTL7, CRIPTO, CD6, ULBP2, ENO1, CDH2, DPEP1, KRT5, SNAP29, PECAM1, HARS1, MEPE, LILRA5, SSC4D, DNMBP, PSMG3, MFAP5, TNXB, CCL20, SELE, MAGED1, PDCD5, PTX3, CTF1, PTH1R, NECTIN2, CST7, NUDT2, PGF, FXN, ADAM22, GMPR, ACVRL1, CLSTN1, FIS1, HK2, RAB37, CGREF1, LPCAT2, THBD, PEBP1, FCRL6, MUC13, VMO1, PLXNA4, IL18BP, IL12B, FCER2, AKR1C4, THOP1, CEACAM21, CLEC4D, TNFRSF11A, CCL14, EDIL3, CNDP1, RRM2, CRX, ALPP, XRCC4, PPIE, AMN, PRSS27, APP, RNF41, LILRB4, CCL22, CCN1, MGMT, SRPK2, B4GAT1, NRP2, FAS, LTO1, CALCOCO1, PKLR, ADCYAP1R1, TBC1D5, HLA-A, FETUB, DCN, FUCA1, CNTN4, AMIGO2, ADGRG1, KLRB1, KLK4, FCGR2B, LGALS9, RSPO1, HBQ1, GRK5, TPT1, EIF4EBP1, IGSF8, BST1, SERPINA9, CAPG, LEP, LGALS3, EPCAM, CLPS, FGF19, KYNU, ENPP2, GSTA3, DNAJB1, TBCC, PAG1, OSMR, SFRP1, TXNRD1, NRTN, IL2RA, ANG, HBEGF, CGA, HSPB6, IL33, NID2, SNAP23, BLVRB, PRDX1, SCARA5, VNN2, AK1, PLIN1, BMP6, VSTM2L, ILKAP, DRG2, PADI2, ITGB1, MB, KLK12, ARG1, TNFSF13B, SIGLEC7, IL7R, WFDC2, PPM1A, SUSD1, CDH3, CD209, LRRN1, IL20RA, VSIR, CA2, PIGR, ESM1, SULT1A1, CD177, L1CAM, PLA2G1B, TAFA5, PM20D1, AREG, PDCD1LG2, CEACAM1, ENPP5, SERPINB1, IL13, CXCL3, CCN2, IGFBP6, THBS4, SPON2, CLSTN2, BPIFB1, PARK7, LAMP3, ARHGAP25, ART3, NEFL, SIT1, RCOR1, NFKBIE, PDP1, AHSP, ALCAM, PTPRF, CHEK2, FKBP5, BAIAP2, CLSPN, CASP8, IMPA1, NBL1, S100A12, CPXM1, ASAH2, ADGRB3, RBP5, DGKZ, TCL1B, GALNT7, FUS, CD99L2, UMOD, BAG6, IL17RB, LAG3, CRHBP, NXPH1, ARSB, IFNLR1, SCAMP3, FCRL2, EZR, GFOD2, FMNL1, CD300LG, FGFBP1, APLP1, WASF1, PTK7, ABL1, ADAM8, CNPY2, ALDH3A1, VCAM1, CD79B, CLEC4C, CLPP, MME, AXIN1, ANGPTL1, SDC4, RAD23B, THPO, LY75, LYPD3, ROBO1, SIRT2, SARS2, PTPRS, TNFRSF6B, RAB6B, CD276, CLUL1, PRTN3, MMP7, FOXO1, GALNT10, KIRREL2, JAM2, BAG3, MLN, EBAG9, C2CD2L, CLEC11A, ZBTB16, STIP1, LAYN, DARS1, ICAM1, GDNF, CCL8, GCG, GZMH, CEP85, TIA1, HSD11B1, SCGN, IL12RB1, CSF3, DDAH1, PAPPA, RAB6A, ADM, DSC2, VPS53, GAL, MILR1, CNST, RGMA, RABGAP1L, INPP1, GDF15, MMP12, SLC39A14, PRKAB1, DNAJA2, FAM3C, DLK1, RIGI, HSPB1, IL3RA, RGS8, DCTN1, OGFR, ESAM, MSTN, ERBIN, SPINK1, CES2, DLL1, BSG, FCRL3, EPS8L2, LTBP2, CIAPIN1, SEZ6L, MIF, CELA3A, FURIN, SERPINB5, TXNDC5, TXNDC15, SIRPB1, KLRD1, IGFBP2, CPPED1, STK11, CTSH, GDF2, CDH6, OLR1, PPCDC, NPTX1, ATP6V1D, KLK13, METAP1D, CCL18, VASH1, CSF1, PRKAR1A, DPP6, DKK3, NF2, KAZALD1, CALB2, PTPRM, TNFRSF10A, CNTN1, GRPEL1, AKR1B1, STX8, GLB1, NAAA, MRPL46, IL1B, CA1, LRP11, STC2, THY1, MYOC, WWP2, CXCL12, PIK3IP1, CD14, MMP10, TFF1, DDR1, CD27, SERPINA12, HSPA1A, GLRX, FCN2, IL17D, CTSV, PVALB, VCAN, CEP20, PNPT1, CBLN4, EIF4B, PRELP, AIFM1, TNFSF14, GALNT3, MAP3K5, PRTG, BMP4, ATP5IF1, CD302, SUSD2, PCSK9, ATP6AP2, HAGH, CERT1, PAEP, GFRA1, SEMA3F, ARSA, GCNT1, CD70, SCRN1, ITGB6, ENAH, GZMA, CSF2RA, WAS, CLEC10A, AOC1, AFP, LILRB2, CLEC1A, EGFR, GPC5, RELT, IL17RA, ARHGAP1, LBP, IL15, ITGAV, PFDN2, AMY2A, REN, COL9A1, GAMT, ACE2, CRIP2, FABP6, NMNAT1, CCN3, CES1, TREM1, SPON1, DKK4, SFTPD, SERPINB6, PDLIM7, ENG, TNFSF12, BTN2A1, THBS2, COX5B, GP1BA, HPGDS, HGF, SRP14, MCAM, IL34, NOS1, EREG, FOLR3, VAT1, ITGA11, REG3A, QDPR, FABP5, KLB, MEP1B, NUDC, CXCL8, IL2, FCAR, CLEC6A, FCGR3B, CD5, S100P, CD200R1, TMSB10, MMP1, CD99, RUVBL1, TRIAP1, HMOX2, TDRKH, IL18R1, CD2AP, CLC, IL6ST, CRACR2A, GPA33, ANGPTL4, CHMP1A, CA9, TREML2, CXCL1, PLA2G2A, APRT, CHL1, IGF2R, GSTA1, SLC16A1, CDC27, PLPBP, CDH5, PLA2G4A, CHIT1, LAIR1, SELPLG, PRL, TIGAR, CA4, RBP2, CCL17, KCNIP4, EIF4G1, PTPRN2, CEP164, NELL2, HLA-DRA, HPCAL1, FHIT, YTHDF3, CCL2, HAO1, CHI3L1, SIGLEC1, ATOX1, CDH15, PRKRA, TIE1, PLAUR, CCL28, ADGRE2, HEXA, IL1RAP, F3, WARS1, RASSF2, TSHB, DCTN2, APOH, PAM, COMT, DAB2, RANGAP1, MPIG6B, DAG1, DUOX2, EFNA4, TJAP1, SEMA4D, TRIM21, CXCL16, TNFRSF14, NCLN, NUB1, FOLR1, LXN, WFIKKN1, CETN2, IL19, LTA, S100A4, SERPINE1, CARHSP1, SOST, KRT14, XCL1, CRH, STAT5B, IFNGR1, CXCL13, CXADR, OMG, PODXL2, FBP1, QPCT, LGALS1, LGMN, ING1, IL1RN, PGLYRP1, NCK2, GALNT2, CXCL10, IL16, IGFBP4, FABP9, KYAT1, CD8A, SIGLEC9, CBLIF, ATF2, GHRHR, ICAM5, AHCY, GP6, PAK4, MOG, TPSAB1, CXCL5, IL5RA, TACSTD2, EPO, LCN2, RETN, POLR2F, ATG4A, HTRA2, FGF23, RET, SCARF2, MAPT, TYRO3, CHRDL1, CCL16, KIFBP, CCL11, CXCL11, IGF1R, EPHB4, PCDH1, ENTPD2, KIR2DL3, ADH4, STXBP3, CES3, GH1, MZT1, GSTP1, SFTPA2, CXCL6, WFDC12, LSP1, GFER, IL11, ITM2A, TGFBR3, GUSB, DCTPP1, MVK, TNC, NT5C3A, AGR2, SERPINB8, RHOC, CD164, ACP6, ATXN10, ANPEP, WNT9A, ARID4B, CTRC, AKT1S1, CC2D1A, AZU1, MPHOSPH8, CXCL17, EPHA10, OXT, TNFRSF11B, PTEN, PSMA1, GGT5, NT5E, LGALS4, DPY30, PON3, CA5A, SPINK4, BID, AMFR, NPTN, CLEC4G, FCRL1, KRT19, TMPRSS15, CHRDL2, GFAP, CNTN2, PDGFC, LIFR, CRHR1, DPP4, MITD1, DNPH1, IFNG, SSB, ANXA4, VWF, LAP3, CA6, NTF4, NGF, PSIP1, XPNPEP2, NELL1, PMVK, PLIN3, TYMP, KLK6, MAP2K6, CORO1A, ACAN, MATN2, CCL5, PPP1R9B, LILRB1, IL33R, CD300LF, PXN, NBN, FMR1, TCL1A, TBCB, GP2, PODXL, FKBP7, LPL, IGFBP7, VEGFC, CR2, IFNGR2, SFTPA1, CTSZ, SCGB1A1, TIMP3, ITGB2, SEPTIN9, CD59, HEBP1, S100A16, MZB1, ITGB1BP2, CA11, HMBS, EPHA1, NCS1, CD300E, CD160, NAMPT, LDLR, LYPD1, TFRC, PLA2G10, LAT, ACAA1, SLAMF6, OGN, RARRES2, EDA2R, IRAK4, VIM, ELOA, LYN, ATP5PO, SAMD9L, IL15RA, CHGB, B4GALT1, PHOSPHO1, FCRL5, CD40LG, ANKRD54, TNFRSF19, COLEC12, LTBR, DPP7, HAVCR2, ST3GAL1, CST3, PRKCQ, NUDT5, FCRLB, CA13, SPINK6, GUCA2A, TNFRSF1A, CPA2, PPME1, SLC27A4, ERP44, LHPP, UNC5C, IL1A, NOS3, CTSF, PBLD, ADA, CPB1, FUT8, C1QTNF1, CCL21, CD207, AGER, TGFB1, TACC3, PRDX3, FST, ITIH3, DUSP3, BTN3A2, PVR, TRAF2, CTSL, BCR, ACY1, WIF1, TGFA, IL17C, ADGRG2, NCAM1, SLITRK2, CA3, MAVS, CNTN3, BTC, ANXA5, APEX1, TFPI2, SCP2, NDUFS6, ALDH1A1, IDS, SPINK5, CDH17, PRTFDC1, LILRA2, IVD, SCLY, JCHAIN, YES1, TIMP1, NDRG1, RILP, TP53INP1, RTN4R, GAS6, SMARCA2, NCAN, BRK1, IL1R1, VTA1, ABHD14B, IL20, LRIG1, PEAR1, IL36R, PRDX6, CD93, MUC16, ENPP7, SERPINB9, NTRK2, FOXO3, FOSB, CASP3, PARP1, P4HB, CCT5, PREB, SETMAR, TNFRSF1B, SMOC1, SUMF2, ISM1, HNRNPK, MSMB, SOD2, GBP4, PLA2G7, IGFBP3, TARBP2, GRN, CEP43, CRELD2, PRSS8, SCARF1, AIF1, SIGLEC6, LTBP3, NFATC1, AXL, TIMD4, CTRB1, BAMBI, IL2RB, FASLG, CRADD, IGFBP1, HNMT, CDNF, TGFBI, SEMA4C, TNFRSF13C, CCL27, MMP3, CLTA, TREM2, SNCG, FGF2, RBKS, ARTN, ADAMTS16, LILRB5, SULT2A1, TNFSF11, KLK8, KLK1, SPARC, CLEC5A, NCR1, BAX, DCXR, CD1C, COMP, CCL15, CD74, GFRA3, CD244, ST6GAL1, MAD1L1, KEL, DPEP2, MMP13, EPHX2, TNFSF10, HLA-E, PLXDC1, AKT3, ROBO2, ENTPD6, DSG2, SCGB3A2, MFGE8, MESD, SIRPA, DFFA, PADI4, STX6, CX3CL1, CTSO, PCDH17, RP2, CCL19, FEN1, BCAN, ITGA6, TINAGL1, IRAG2, ARHGEF12, GBP2, IL10RB, SMAD1, CTSC, BCL2L11, GPNMB, SKAP2, NFASC, SMPD1, MGLL, CRTAM, TNFRSF13B, SSC5D, C1QA, C4BPB, ZBTB17, TRIM5, PLTP, KITLG, IL17F, GH2, CXCL9, NUCB2, CRKL, CRTAC1, HS3ST3B1, CEBPB, RNASET2, SORD, CD48, SIGLEC10, ERBB3, HDGF, CLEC4A, ICAM4, LAMP2, GHRL, GFRA2, NRCAM, PLA2G15, AMY2B, STAMBP, MASP1, METAP1, SMPDL3A, PDCD6, WFIKKN2, CD34, AARSD1, GPC1, KLK14, NPPC, NSFL1C, CRLF1, MERTK, DOK2, ICOSLG, F9, ADAMTS15, SCG2, REG4, TGM2, F2R, ADAMTS8, MANF, ATP6V1F, CD163, IPCEF1, CNTN5, SMOC2, DRAXIN, HYOU1, STX4, CPM, MET, TFF3, HIP1, CASP1, RRM2B, OMD, IL18RAP, PSRC1, RSPO3, DNER, TST, CLEC14A, GKN1, CCL24, KRT18, ICA1, ARNT, IL24, NCAM2, CCL4, LIF, CCL7, FSTL3, MDK, NME3, CFC1, MMP8, COL4A1, VTCN1, PLAT, CD28, IL1R2, TGFBR2, ASGR1, TNFSF13, CPVL, ITGAM, SELP, STK24, MYO9B, FAP, PQBP1, CD83, ITGB1BP1, FGF5, DECR1, S100A11, BACH1, PPP3R1, CD84, DPP10, CD4, SIGLEC5, PTPN1, CEACAM3, ITGA5, ICAM2, CD58, AGR3, PILRB, CDKN1A, RTBDN, NPDC1, CST5, FES, ICAM3, F11R, NADK, PFKFB2, PSMD9, CRISP2, NECTIN4, PPY, FLT1, GZMB, PCOLCE, AGRN, LEFTY2, NID1, DNAJB8, PROK1, SPARCL1, IL6R, IGFBPL1, LY96, VSIG4, PILRA, BGN, C19orf12, STX16, CD55, SIGLEC15, LAT2, CRIM1, NOMO1, CDKN2D, CCS, SIRT5, VASN, CREG1, NPY, GOLM2, SERPINA11, GGT1, TBC1D23
